Paper: PMC6466735
Gene lists read by software from the paper's tables and supplementary files (Rummagene). Names were converted to human gene symbols, whatever the organism studied; row order is not kept.

Column: 13014_2019_1268_MOESM6_ESM.xls-epithelial_genes-Unnamed_0
Caption: the order in which they appear in the heatmap are shown in Additional file **6**  Table S3. Gene lists from a published EMT signature [23] and WNT signalling associated genes [25] applied to our gene expression data. (XLS 62 kb)
Genes (130): ABHD17C, AFTPH, ANKEF1, ANXA9, AP1M2, ARHGEF16, ARHGEF5, ATP2C2, ATXN7L3B, BICDL2, BLCAP, BSPRY, C1orf210, C2orf15, C6orf132, CAMSAP3, CBLC, CDC50B, CDH1, CDH3, CDS1, CLDN7, CMTM4, CNKSR1, CRB3, CRYBG2, CTSH, CYB561, DDR1, DENND2D, DSP, DTX4, EFNA1, ELF1, ELF3, ELMO3, ELOVL7, EPCAM, EPN3, ESRP1, ESRP2, EXPH5, F11R, FA2H, FAAH, FAAH2, FCSK, FUCA1, FXYD3, GALNT3, GGCT, GRHL1, GRHL2, HID1, HOOK1, HOOK2, ICA1, IDH1, IGSF9, ILDR1, IRF6, ITPKC, JUP, KDF1, LENG9, LIMK2, LLGL2, LNX1, LNX2, LPAR2, LSR, MAL2, MAP7, MAPK13, MARVELD2, MARVELD3, MRTFB, MYH14, MYLIP, MYO1D, MYO5B, MYO5C, NECTIN4, OVOL1, OVOL2, PATJ, PKP3, PLEKHG6, PPL, PROM2, PRR15L, PRRG2, PRRG4, PRSS8, PTBP3, PTPN6, PYM1, RAB11FIP4, RASEF, RBM47, REL, RREB1, S100A14, SACK1H, SDR42E1, SH2D3A, SH3YL1, SLC15A2, SLC22A23, SLC29A2, SLC39A9, SLC44A1, SPINT1, SPINT2, SPPL3, SSH3, ST14, SYNGR2, TLCD1, TM9SF2, TMC4, TMEM125, TMEM184A, TMEM79, TNK1, TSPAN13, TSTD1, XBP1, ZFP62, ZNF552

Column: 13014_2019_1268_MOESM6_ESM.xls-mesenchymal_genes-Unnamed_0
Genes (67): ACOT9, ANXA5, AP1M1, AP1S2, ASAP1, CAVIN1, CCDC88A, CCN2, CFL2, CHST10, DBN1, DENND5A, EIF5A2, EMP3, ETS1, FAM229B, FERMT2, FEZ2, FGFR1, FMNL3, GLIPR1, GNAI2, GNG11, GSTO1, HABP4, IKBIP, KATNAL1, L3HYPDH, LATS2, LGALS1, MAP7D3, MRC2, MSN, MSRB3, NMT2, OSTM1, P3H1, P4HA3, PDLIM4, PGBD1, PPM1F, PPP1R18, PRXL2C, RAB11FIP5, RAB32, RFLNB, RRAS, RTL8C, RWDD1, SACS, SCARF2, SGCB, SH2B3, SPDL1, ST3GAL2, STX2, SYDE1, TGFB1I1, TMEM158, TTC7B, TTL, TWF2, UROD, VIM, WTIP, WWC2, ZEB1

Column: 13014_2019_1268_MOESM6_ESM.xls-WNT_genes-WNT
Genes (46): APC, AXIN1, AXIN2, BTRC, CCND1, CSNK1A1, CTBP1, CTNNB1, CTNNBIP1, DAAM1, DKK1, DKK3, DVL1, DVL2, EP300, FBXW11, FOSL1, FRAT1, FZD1, FZD2, FZD3, FZD4, FZD5, FZD6, FZD7, FZD8, GSK3B, JUN, LEF1, LRP5, LRP6, MAPK8, MYC, NFATC1, NLK, PORCN, PPARD, PRICKLE1, RHOA, RUVBL1, SKP2, TCF7L1, WNT5A, WNT5B, WNT7B, WNT9A

Column: 13014_2019_1268_MOESM6_ESM.xls-WNT_genes-WNT_Targets
Genes (42): AHR, ANGPTL4, ANTXR1, AXIN2, BIRC5, BMP4, BTRC, CCN2, CCND1, CD44, CDH1, CDON, DKK1, EFNB1, EGFR, EGR1, FN1, FOSL1, FST, FZD7, GJA1, ID2, IRS1, JAG1, LEF1, LRP1, MET, MYC, NRP1, PLAUR, PLPP3, PPARD, PTCH1, RUNX2, SIX1, SOX2, SOX9, TLE1, TWIST1, VEGFA, WNT5A, WNT9A
